Paper: PMC7439103
Gene lists read by software from the paper's tables and supplementary files (Rummagene). Names were converted to human gene symbols, whatever the organism studied; row order is not kept.

Column: ol-20-04-11961.nxml--Gene_expression_status
Caption: GSTM5 expression was significantly associated with worse OS (HR=1.48, 95% CI: 1.05-2.08, adjusted P=0.027; **Table II**)  Analysis of the association between GSTM genes and the risk of death in The Cancer Genome Atlas gastric cancer cohort (n=351)GSTM1LowHighGSTM2GSTM3GSTM4GSTM5
Genes (5): GSTM1, GSTM2, GSTM3, GSTM4, GSTM5
